Source: Rummagene, which extracts columns of genes from supplementary tables. Genes are given as human symbols even where the study used another organism, and not in the table's order.

Genes (706): ABCA4, ABCB6, ACAP1, ACKR2, ACMSD, ADA2, ADAM12, ADAM28, ADAM8, ADAMTS1, ADAMTS10, ADGRF4, ADHFE1, ADORA2B, AFAP1L1, AGO4, AHDC1, AHNAK, AHNAK2, AK4, AK9, AKNAD1, ALDH2, ALDOA, ALOXE3, AMIGO2, AMPD3, ANG, ANGPTL4, ANGPTL6, ANKRD35, ANKRD37, ANKRD9, ANKZF1, ANO6, ANO7, ANXA1, APAF1, APOLD1, ARHGEF37, ARID3A, ARID5A, ARK2C, ARLN, ARRDC3, ARRDC4, ARSH, ASB9, ASCL2, ASPDH, ASPH, ATG9B, ATL1, ATOSB, ATP10D, ATP4B, ATP6V0C, AVPR2, AXL, AZIN2, B3GNT4, B4GALNT4, BBX, BCAN, BCAS1, BCKDK, BDKRB2, BHLHA15, BHLHE41, BIRC3, BMF, BMP4, BNIP3, BNIP3L, BRSK1, BRWD3, BTG1, C11orf96, C12orf76, C16orf89, C17orf107, C19orf67, C1QTNF12, C1RL, C1orf54, C20orf96, C2orf72, C9orf50, CA4, CA9, CACNA1B, CACNB4, CACNG8, CALCOCO1, CALD1, CALHM6, CAPN12, CAPN2, CAPN8, CARD14, CARNS1, CASP14, CATSPER1, CAV1, CAV2, CAVIN1, CAVIN4, CCDC110, CCDC146, CCDC17, CCDC180, CCDC183, CCDC80, CCL28, CCN4, CD109, CD55, CDA, CDC42EP3, CDHR4, CDK5R2, CDON, CELF4, CELF5, CELSR3, CFAP251, CFAP410, CFAP43, CFAP96, CHAD, CHI3L2, CHRM4, CILP, CIMAP1B, CITED2, CKB, CLDN3, CLIP3, CLK3, CNFN, CNNM1, COL11A2, COL17A1, COL4A3, COL4A4, COL6A6, COL7A1, CPNE5, CPNE9, CREG2, CRIP1, CRYBG2, CSF1R, CSGALNACT1, CSRP2, CTF1, CYP2A6, CYP2W1, CYP4F22, DARS1, DBH, DDTL, DDX41, DHRS3, DHX40, DIPK2A, DLEC1, DNAAF11, DNAJC18, DNASE1, DOCK2, DOK3, DPCD, DPP4, DPYSL4, DRAXIN, DSC2, DSP, DTNA, DTX1, DTX4, DUOX2, DYRK1B, EDARADD, EEF1AKMT3, EFCAB13, EFEMP2, EFHD1, EFNA3, EGFR, EGLN1, EGLN3, EHD2, ELL2, EMP3, ENO1, ENOSF1, EPHA3, EPHA6, EPO, EPS8L3, ERO1A, ESRRG, EVA1B, EVPLL, EXOC3L1, FAM110C, FAM117B, FAM13A, FAM162A, FAM177B, FAM227B, FANK1, FBN3, FBXL2, FBXL8, FBXO2, FBXO32, FBXO44, FGF11, FOS, FOSL2, FOXD1, FRK, FRRS1, FSCN2, FUT7, FYN, GABARAP, GABARAPL1, GAL3ST4, GALNT13, GALNT18, GAPDH, GARRE1, GATA1, GBE1, GGN, GIPR, GJA3, GJC2, GJC3, GLCCI1, GLRX, GOLGA6L4, GPER1, GPI, GPR132, GPR146, GPR155, GPR156, GPR162, GPR35, GPR87, GPRC5A, GSTA4, GYS1, HACL2, HERC3, HEY1, HGFAC, HHIPL1, HHIPL2, HILPDA, HLA-A, HLA-B, HLA-C, HLA-DRB1, HLA-G, HOXA13, HOXA3, HPCAL4, HPN, HSF4, IER3, IFNLR1, IFT70A, IGFBP5, IGFBP6, IGFN1, IL17C, IL17RE, IL34, IMMP2L, INHA, INHBA, INPP5D, INSIG2, IPCEF1, IQCN, IRF6, ISG20, ISM2, ITGA5, JAG2, JAK3, JAKMIP1, JAM2, KCNH8, KCNIP2, KCNJ13, KCNN1, KCNQ1, KCTD11, KCTD12, KDM3A, KDM4B, KDM4C, KDM5B, KDM6B, KIAA1217, KIAA1549L, KIT, KLF7, KLHL31, KPNA7, KRABD2, KRT12, KRT19, KRTAP5-1, KY, LAG3, LAMB3, LAMC2, LANCL3, LAPTM5, LAT, LCN12, LDHA, LDLRAD1, LENEP, LGALS1, LHPP, LIMCH1, LINGO4, LMTK1, LMTK3, LNPK, LOX, LPIN3, LRATD1, LRP1, LRP2BP, LRP4, LRRTM2, LTBP2, LY6D, LYPD2, MAB21L3, MACROD2, MALL, MANBA, MAP3K8, MAPT, MB, MBNL2, MDGA2, MEIOB, MEX3A, MEX3D, MIB2, MID1, MIF, MKNK2, MMEL1, MMP13, MMP24, MNMIP1, MPI, MPIG6B, MSLN, MST1, MTFP1, MTMR11, MUC1, MXD1, MXRA7, MYH7B, MYO15A, MYO15B, MYO1E, MYO7A, N4BP3, NAALADL2, NAGS, NAPSA, NARF, NCKIPSD, NECTIN4, NFATC4, NGEF, NIM1K, NIPSNAP3B, NKPD1, NKX3-2, NOL3, NOTCH3, NOVA2, NOXA1, NPAS1, NPIPA7, NPR3, NREP, NTRK2, NTSR1, NUDT13, NYNRIN, OBSCN, OBSL1, ODAD1, OLFM2, OLFML2A, OPN3, ORAI3, OVOL1, P2RY11, P4HA1, P4HA2, PALM3, PAM, PANX3, PAQR5, PAQR6, PAQR7, PBXIP1, PCDH9, PCDHA2, PCDHA8, PCDHB5, PCDHB6, PCDHB7, PCDHGA5, PCDHGA6, PCDHGB2, PCDHGB3, PCMTD1, PCP2, PCP4L1, PCSK1N, PDGFB, PDK1, PDK4, PDPN, PDXP, PEAR1, PEX11A, PFKFB3, PFKFB4, PFKP, PGAM1, PGAM4, PGF, PGK1, PGM1, PHF24, PHLDB2, PIAS2, PIK3C2G, PIK3IP1, PILRA, PJVK, PKD1, PKD2L2, PKM, PLA2G4D, PLAC8, PLAUR, PLCH2, PLD1, PLEKHA2, PLIN1, PLIN2, PLOD2, PLXNB3, PNRC1, POFUT4, POLL, POTEF, POU2F3, PPAN, PPFIA4, PPIL6, PPME1, PPP1R13L, PPP1R3C, PPP1R3E, PPP1R3G, PPP2R5B, PRELID2, PRKAA2, PRKCG, PROS1, PRPH, PRRT2, PRSS53, PSORS1C1, PTGER3, PTGS1, PTPN7, PTPRH, PTPRN, PTPRT, PYGL, PYY, QSOX1, RAB11FIP5, RAB20, RAB39A, RAB40A, RAET1E, RASAL3, RASSF7, RBM43, RCN3, RCOR2, RDH13, RELT, RFX8, RGL3, RIMKLA, RIOK3, RIPK4, RLF, RNF122, RNF39, ROPN1L, RORC, RTN2, RUNX1, S100A2, S100A3, S100A6, S1PR2, S1PR4, SACK1E, SAMTOR, SAP30, SASH1, SBK2, SBSN, SCAPER, SCARB1, SCIMP, SCN5A, SDCBP2, SDR16C5, SEC14L5, SEC31B, SEC61G, SEMA4B, SEMA4G, SERGEF, SERPINA11, SERPINA12, SERPINF2, SERPING1, SFMBT2, SGPP2, SH2B2, SH2D4B, SH3BP2, SH3GL3, SH3RF2, SHANK1, SHF, SHFL, SIRT4, SLC11A1, SLC22A13, SLC27A1, SLC2A1, SLC2A12, SLC2A14, SLC2A3, SLC34A1, SLC34A3, SLC35F3, SLC38A2, SLC44A4, SLC44A5, SLC45A3, SLC6A16, SLC6A19, SLC6A20, SLC6A3, SLC75A1, SLC8A3, SLC9D1, SMAD9, SMIM10L2A, SNAP25, SNORC, SNTA1, SNTB1, SOWAHD, SPACA4, SPACDR, SPAG4, SPAG8, SPEF2, SPTLC3, SRMS, SRPX, SRRM3, SSC5D, ST8SIA6, STC2, STON1, SVOPL, SWT1, SYT16, SYT17, SYTL3, TBC1D8B, TCAF2, TCEA3, TCN2, TCP11L2, TES, TFR2, THAP8, THBS3, THBS4, THEM5, TLCD3A, TLE6, TMC4, TMEM123, TMEM130, TMEM145, TMEM238, TMEM40, TMEM45A, TMEM74B, TMEM88, TMEM94, TMPRSS11E, TMPRSS13, TMSB10, TNFAIP8, TNFRSF11B, TNIP1, TNNT1, TNXB, TP53INP2, TPI1, TPM2, TPO, TRIB2, TRIM17, TRPM2, TSNARE1, TSPAN10, TSPAN18, TSPAN6, TSPO, TTC34, TTYH3, TUBA1A, TUBA4A, TUBB3, TYMP, UCN, UGT1A7, UNC5CL, UPK1A, VANGL2, VEGFB, VEGFC, VKORC1, VLDLR, VPS37D, VSIG1, VWA7, VWCE, VWDE, WDR54, WFDC2, WSB1, YEATS2, YPEL1, YPEL4, ZC3HAV1L, ZC4H2, ZCCHC18, ZDHHC1, ZNF112, ZNF16, ZNF160, ZNF221, ZNF264, ZNF284, ZNF285, ZNF292, ZNF337, ZNF358, ZNF395, ZNF419, ZNF511, ZNF528, ZNF532, ZNF610, ZNF654, ZNF84, ZSWIM4, ZSWIM9
Column: 44318_2024_65_MOESM2_ESM.xlsx-HIF1α-dependent_genes-Gene

Paper: PMC11021510
